Paper: PMC10743909
Source: Rummagene, which extracts columns of genes from supplementary tables. Genes are given as human symbols even where the study used another organism, and not in the table's order.

Column: ijms-24-17247.nxml--Biomarker
Caption: and 37 were significantly reduced (Student’s t-test, two-tailed, p < 0.05) in anaphylactic mice (**Table 1**)  Identification of immune biomarkers that are significantly increased in the spleen during systemic anaphylaxisACECD27LCD30LDtkIL-1aIL-1 R4IL-2IL-6IL-9IL-12p70IL-15IL-17EIL-23MCSFMDCMIGMIP-1aMIP-1gMIP-2OPGPF4ProlactinResistinSDF-1aVEGFVEGF R3VEGF-D
Genes (14): ACE CD70 CSF1 CXCL9 IL15 IL2 IL6 IL9 PF4 TNFRSF11B TNFSF8 TYRO3 VEGFA VEGFD
